Paper: PMC11017299
Source: Rummagene, which extracts columns of genes from supplementary tables. Genes are given as human symbols even where the study used another organism, and not in the table's order.

Column: CAM4-13-e7123.nxml-TABLE_2-Mutation_genes
Genes (9): ASXL1, BCORL1, CUX1, DNMT3A, EP300, KMT2D, RBBP6, SH2B3, TET2
